Source: Rummagene, which extracts columns of genes from supplementary tables. Genes are given as human symbols even where the study used another organism, and not in the table's order.

Genes (1044): PCGF1 MAGEL2 FGF4 STX11 IFTAP IRX2 LGTN ELOVL5 BMS1 STC1 BET1 CUX1 CTNNBL1 CLEC2B NPHS1 MED30 UST MAPRE3 TM9SF4 UNC5B PALM2AKAP2 SVOP TC2N GPX8 AATF RNF148 ERCC6 TYMP TMEM128 ALG14 SC5D APCS RAB21 CENPE PDE1B GNAO1 TEX13A NPY2R OCLN SFXN1 RPL38 WIPI1 OAT ERI1 KIRREL2 HMGB4 CNGA4 MCEMP1 CCND1 ADAMTSL3 CACNB4 SLC35D1 GALNT14 KRTAP10-4 CLK4 UNC45B SEC23B ZDHHC7 STX7 H2AB1 TDRD7 ABHD16B RNF150 RBM46 PCDHB1 AMDHD1 S1PR1 ANAPC15 F2R YIF1B PAPPA SPDL1 ZBED4 TMEM215 NDUFA9 PNPLA5 NOC3L DPCD WNT2 HBP1 CNTN4 BBC3 SLC37A3 RCAN3 POU3F4 CACNG3 SCN5A HPCA STK31 LMAN1 GNL2 FOXL1 IL1RAPL2 EFEMP1 PDGFD ITGA6 NKTR SH2D3A NUB1 PCDHAC1 EGFL6 ARHGAP6 NRP1 PTGER2 CBX7 ARG1 PGBD3 GAD1 MPP2 ATP1A3 VLDLR PCDH8 TASOR DMBX1 ZNF322 PHGDH ESS2 NSFL1C GSTP1 RPS19 VAMP7 TMED4 SCN3B AVPR1A AMIGO2 SLC14A1 KCNH8 HAPLN1 ERO1B KRTAP10-2 SCGB3A2 DUSP22 CYFIP2 TNIP1 ARHGAP28 GFRAL QSOX2 RPL36A NRXN3 TWIST1 DUSP9 NOX5 TRIM21 ONECUT2 MECR SPESP1 PRDM12 PRUNE2 MKS1 DCUN1D5 GARIN5A NR2E1 EMC2 FILIP1 RAD21 FYCO1 KRTAP12-4 DYNC1I2 PCTP MPHOSPH6 NHS CSNK2A1 TTLL10 DAZL HSPA13 ZHX2 KCNS3 PRDM2 TENT5C SPICE1 IL33R CHCHD6 HSDL1 FASTKD4 CAVIN2 SMARCA5 RICTOR CLDN9 MYCN COX7C TSPAN33 YBX3 GPR137B MEX3C FH BCL2L11 ACVR1 VPS13A CHRNA4 EIF3M ZNF223 PODXL2 C16orf89 MYO1D UGGT2 VAV1 FAM91A1 TASP1 ZNF222 TMEM200A CEBPA RBM19 PELO PCDH20 EDNRA TRIM45 MED6 MICOS13 AGGF1 C1orf159 MXRA5 ACCS CALCA PARP8 CNRIP1 EPHA5 CAPZA2 NPY5R VPS13C CHD6 S100A11 PHF3 HPF1 ERCC4 ALDH9A1 COL12A1 LRRC4C PSMD3 CARD6 CPED1 F8 KRTAP10-11 ATP8B2 SATB1 WHRN PPP5C SLC8A1 DYNLL2 RAB6B EDN1 IGF2R MAGED2 BDKRB1 RORA ZNF333 SDHC SYT14 KRTAP10-1 DPM3 METTL22 CENPW ROBO2 STRBP CFAP206 SCML2 LYSMD3 ZW10 NDUFA5 GLB1L2 NME9 CELF3 TIFA NKD1 TARS3 OLFML2B ACTR5 SYBU ARHGAP20 LEMD3 MTUS1 FBXO48 SLC36A4 OPN5 CHGB AUTS2 EIF3E EIF2B5 CPLX2 SERPINB8 PRDM16 NIPSNAP3A MINDY3 ATP8A2 ARL14EP TMEM98 GSPT1 NELL2 RALGAPB TMEM185A GABARAPL2 ETNPPL UBR2 MAP6 INSM2 ECEL1 ANOS1 ANXA7 MECOM FAM133A FBXL16 ENTREP1 NPNT CHRDL2 TSPAN12 BRINP3 F8A1 KRTAP12-2 GALR2 RNASE9 POU4F1 CXCR6 TAF1C PYROXD1 CCDC38 HOXB2 GRB2 LBX1 SCNN1G DHDDS ACO1 ZNF180 LELP1 ADD2 LRATD1 EN1 MCEE SYMPK SIDT1 RECQL GPR174 PRRG1 TFG DIPK1A LMO3 PAK1 DPP10 HMGN5 TCEAL8 CPE BNC1 JPH1 SLX9 RLIG1 ADRA2A EIF3H BMP4 FRAS1 BTRC ATG9B BMPR1B CALHM6 PHOX2B SSTR2 C2orf66 VSX2 UTP20 OR51D1 CFAP57 ST6GAL2 AP2B1 CCDC73 PYY BRINP2 OR51M1 TAFA4 CDK2AP2 MAP3K13 BACE2 ZNF484 DNAAF1 SUPT4H1 ZNF121 HLA-C ATG14 FAM81A IQUB EMC10 SLIT3 SUCO SERINC2 STT3B GUCY1A2 SH3PXD2A WNT5A ISOC1 ZBTB4 DUSP19 HACL2 EOMES WNT9B EXPH5 RUNX3 CHCHD7 KCNJ1 TRMO RASGRP4 EFCAB14 MBIP NXPE1 RBMS1 PLXNA4 KCNS2 ZNF215 ANKS1B PPIL1 SKIC8 CXCL3 ZNF212 ADAR EID2 HOXC13 MGST3 EHD4 FBXO21 ADGRE2 CALY MRPS22 IFT81 PDE4DIP COL10A1 PEX5L SH3GL3 ZBTB33 SYT3 YIPF5 FGF3 CADM2 COXFA4L2 IFT52 ASIC3 ATOH8 MB21D2 FYRD1 NEUROG2 LCORL TMTC2 KRTAP10-5 AMIGO1 TUT7 BHLHE41 MAPKAPK3 WNT4 CMTR2 GAS2 ASCL1 MAST4 ASTN1 KLF15 EPB41L4B CADPS2 NKX2-3 TLX2 TRPM4 SHISA2 NAP1L3 ABI1 ARID3C RPF1 NOG TIMP3 ALG10 ADRA1A SIX1 ATP11B KICS2 APLF ZACN PLCL1 OBI1 LEF1 GRIK1 DAD1 BLK HAS1 FAM167A GPATCH2L MFAP3L CLMP MED23 DDI1 MCF2L2 PRKAA2 TMA16 ZC4H2 ZNF521 CIT GLTP CBX2 TMEM38B ROBO3 FTSJ1 TMEM51 ING3 GHITM PLAG1 ZDHHC2 MYO10 CDA ZC3H11D SORCS2 FOXN3 VPS50 YKT6 KLHL32 EHD3 BMF TNFRSF11A BUB3 FZD8 PITPNM1 PNPT1 PIK3R4 SORCS1 LTO1 LRIG3 PLA2G12A CEP162 TCAIM H2AB3 MED10 CCDC85A ITPR1 SLC35A1 VEGFC ZNF543 STX3 ZNF185 KRTAP10-6 SLITRK5 PLRG1 SELENOK LURAP1L SYN2 PAQR5 HOXB9 C2CD4A CRYM CPNE4 SNCB ELMOD1 GAS6 PIGA PTGDR CRB3 GPC3 AMER2 BARHL1 STC2 NRDC AMY1A SLC25A23 MON1B TMEM59L BEND4 EEF1E1 OR4M2 FGA KCNMB4 TAF1 KRTAP1-3 ADAMTS3 ITGA5 MLLT3 RXYLT1 RAI2 KATNBL1 MRPS33 CLIC5 KDM1A ZNF281 RCAN2 WFDC9 PPT1 H2AC25 HIGD1A ERG VPS41 PES1 KRTAP10-3 CLEC3A DYNLRB2 F8A3 LZTFL1 PDZD8 HAP1 CADM3 PITRM1 PHIP GARIN6 RTCB OTOS SOX17 TIMP4 REEP1 TSLIG3A SEC24D UBE2S DLL3 MTR EPB41L3 IGSF10 SRP68 BCKDHB TNFRSF21 GPM6A ZBTB16 TUBA4A PPFIA1 LRRC38 DDX52 KCTD18 ZMYM1 GNAS FKBPL FNDC9 SNTB1 DHRS7B NKG7 YTHDF1 SNRPN ZNF396 ADA PDE11A ATRN CRYBB2 NT5DC1 FANCE TMED9 MMP2 CRBN KCNQ3 GYPE A4GALT ZNF684 UBLCP1 SPAG6 INSIG2 ERICH1 FAM204A UTP23 NTNG2 C12orf42 RNF32 EPB41L4A FIGLA ALOX15 TRAPPC5 ZNF165 RUNX1 ANK2 CRHR1 CCDC184 PPID CYS1 NDUFA10 IL38 ANTXR1 MLPH AKAP3 HPSE2 ZDHHC24 KRTAP12-1 SGO2 ODF2L PSMB2 NPAS1 LRRC3 ZIC5 FAM131B TRMT10C BMP3 LMX1A KITLG DPH1 SLC39A3 NAP1L2 FXYD6 MEOX2 HSD11B1L CUX2 ENPP4 TRPC4 RRBP1 MICU3 B3GNT5 OTX2 ZNF334 FBL SLC38A1 AMMECR1 SDHB KRTAP10-10 PRPF19 PCDH1 LARS2 LDHB YPEL4 HMGCLL1 DNER BRD1 DNAH7 PPP4R4 GCKR PTHLH ZPBP MAGEB1 ZNF711 GUK1 ACTN3 TMEM260 ACVR1C TMBIM4 RAB3IL1 MRPL16 KCNN2 GATA2 HNRNPUL1 DLX4 COL8A1 TTK KCNB1 GINS3 FZD4 HS3ST6 ABCC5 TMEM106B ENHO BNC2 GLO1 TMEM41A ACVR2A TSLP EVX1 SLC24A4 ANKRD35 PTGER4 CCDC93 ZSCAN9 HLA-B AMTN ACVR1B PTF1A INSYN1 PRSS16 SLC38A5 NKX6-1 GALNT17 SLCO5A1 USP6 LHX6 MSC OTOP3 TFAP2A PRKCZ VCX3A EIF3F TTBK1 PRPS2 TTYH1 PDLIM7 KCNN1 PDE4D RPL5 PFKM SENP7 B4GALNT3 DNAL4 HHIP ATG5 NET1 NUDT12 GRIN3B MFSD1 SLC38A7 ANXA3 FAM241B SLC12A5 SLX4 CNIH3 SFTPC TMEM109 SOWAHB CACNA1D GATA4 PDRG1 ALKBH3 KRTAP10-8 MED27 BCAS2 SRRM4 MOCS1 LHFPL4 LRIF1 NEGR1 KNDC1 NFKBIE RECQL4 ZNF175 SRPRB C4orf17 RAB3IP NXPH2 MTMR6 ZNF718 SPTY2D1 MN1 FBXW8 STK17B ELAVL2 FGF14 NR3C2 MAFB GIMAP6 SNAP91 KCNJ8 USP25 PRKAG2 LBP CDH4 HRC CDH15 KCNK6 SLC35B4 ESM1 RBMS3 SRFBP1 ABHD4 CTNNB1 GLI1 SEL1L KCTD16 PHOX2A TRIM36 JADE3 H2AB2 SCAND3 SYNDIG1 PTPRU STAC PHOSPHO1 HES5 RTKN2 SMAD2 KRAS NR2F2 SERPINI1 GABRQ KRTAP10-12 FOXE3 RP9 BRAF NPTX2 ABCC8 POP7 BNIP3L GSX1 SNRK MTIF3 TERF1 SDR16C5 ALG1 NFIL3 COX6C OR6C68 HEPACAM2 FAM24B PCDHB14 FNTB PRDM4 PFKFB1 DMAC2 SYT10 CA10 RGPD5 ZNF800 VSTM2L WDR33 FOSB NKX2-1 TPD52L2 SERGEF CRLF1 UBE2E2 FAM184A NLE1 CHCHD2 SDR42E1 DUSP10 BTK KCNC3 GRIA4 IHH PCSK5 TBX3 ARHGEF7 TMEM266 FGFRL1 KLHL20 KRTAP12-3 SUSD4 FUT8 FOXA3 VGF RYR2 TMEM108 GFI1 CASKIN1 CTSC SLC30A3 AARS2 ZNF133 HEMK2 TMCC2 ARHGEF1 BDNF ETFB AHNAK ZNF491 TCERG1L ADAMTS18 KLHL9 WNT11 IGF2BP3 CNTN1 ZNF415 SCFD2 AGAP4 UGT8 FRMPD1 COX6B2 LHX1 TMEM126A PDE10A RAB18 CCDC14 PRPF18 CCDC66 EN2 PLCG2 JAM3 ZDHHC21 HLA-F OVOL1 HS3ST1 TIMM21 PAWR FBXO15 EXOC7 RAI14 KRTAP10-7 MSRB3 RIMS4 ARMC8 MICU2 SAMD12 ITIH5 TNS3 OR4B1 ZNG1B ALMS1 C1orf94 MRPL33 SLC30A8 HRH3 TMEM184C GRIN2A NOAZFP HACE1 MAGEB4 APEX2 HELB HTR7 NXPH3 FPGT CSNK2A2 ASXL2 SERPINA10 TIGD2 ITGA2 NRXN1 BMP1 SOCS2 SH3BGRL2 CISH LGI3 ZNF202 SLC35B3 MTHFD2L RBMX2 CXXC1 SMARCA2 LRRC36 SRSF6 TMEM45A CSMD1 CTSV FN1 MRPL3 CCDC178 PDE4A NRG1 NDUFS4 MAX SPSB4 TRIM67 EBNA1BP2 TESC KLHDC9 DBT CAMK1G TSLIG3B PTP4A1 SSTR4 IGF2 TMEM65 TBX20 UNC5A PINX1 SPG11 SNRNP48 TCEAL3 C1QTNF2 KIF1A STAMBP YTHDC1 MED7 FAR1 SERTM1 FTL MPZ KRTAP10-9 POLL CIMAP1B DIO3 ADAMTS15 ELAC2 TTC14 PCDH10 EMX2 WASF3 CSMD2 ABCB8 COL27A1 CRISP2
Column: 12864_2014_6396_MOESM35_ESM.xls-promoters_and_genes-symbol
Caption: Methods for details in a single promoter. Detailed lists are presented in Additional files **35**  Additional file 35: List of bivalent promoters and associated genes (H3K4me3+/H3K27me3+) in B12 cells. (XLS 150 KB)

Genes (64): SLC45A2 NDUFS5 DPP10 DNAH10 CDY1B TDRD3 RPS29 ARB2A COX10 TFF2 BIVM ZFAT ANKRD54 CA10 ALKBH5 GINS3 IFNA6 EIF3L SPICE1 TRPM3 ZNF112 ZBTB17 CD5 ZNF708 TAL1 ID2 SRD5A3 CDY1 ZNF69 FANCG KIF1A NSFL1C CFDP1 TEPSIN S100B C4orf33 SOX1 KIAA1143 OR6B2 ZNF85 CLASP1 ZNF208 TTI1 RPIA ULBP1 CEP43 ERCC6L2 NGEF TDP1 ZNF180 CEP112 ZNF691 ZNF248 DHRS4L2 CAND1 EDF1 ZNF572 GSTA5 EFCAB11 ZNF43 ZIC4 ZC3H11A ZNF132 UPK1B
Column: 12864_2014_6396_MOESM16_ESM.xls-promoters_and_genes-symbol
Caption: in every BTSC vs fNSCs. Full datasets are present in Additional files 14, 15, **16**  Additional file 16: List of promoters and associated genes that are H3K9me3+ in all BTSCs but not in fNSCs. (XLS 24 KB)

Genes (1220): PSMD3 TENT5C GALNT10 MAGI1 VPS13A AMDHD1 YPEL2 KLHL20 ANTXR2 ANKRD35 USP25 CTNNBL1 ARL13B LYG1 RCC2 ATP11B ATP23 FAM133B CCNO PREX2 GSTP1 VAPB NPL CMTM4 CFAP61 ZNF551 CD99 DCTN2 ESYT2 FH ZFC3H1 P2RY13 SLC9A5 ACTR5 HIPK2 RBM41 ZNF202 ATRN LRRC3B TRIM33 VAC14 EPHA4 PCF11 LRRN3 GLTP OLFM2 PALM2AKAP2 SDAD1 QSOX2 HILPDA PARP4 MRPS35 LZTFL1 BRINP2 SLC36A4 CACNB4 GSTK1 CAPS2 ZNF250 PRUNE2 TSGA10 TBC1D4 METTL1 TULP2 HERC1 TMEM86A FAM111B HSPA4L COMMD2 TARS3 P3H2 KCNK4 PABIR1 ATR PODXL2 ERLIN2 SLC39A8 BCL7B SLC37A3 FBXO15 LCA5 LEF1 CARD6 MPZ VASP TASOR SLC31A2 KATNBL1 ATOSA MED12L DCTN1 LTO1 CSTF2 RPL29 CHCHD7 SKAP2 GLI1 SFTPC GSPT2 TWSG1 ZNF232 IDS ZNF322 YBX3 MON1B SGK3 PSMB2 EN2 H2AB2 KLHL9 ERO1B MPP3 SCFD2 GATA3 DNAJC18 TM9SF4 SND1 RAB3C ZNF287 C2orf78 P2RY12 FBXL15 MLLT3 ST6GAL2 SNRNP48 SNX6 PIK3C3 COX6C IGSF11 HMGN1 ATP5MJ UACA PALS1 MANBAL EED CHGB AGTPBP1 APOBR TDRD7 PICALM GTPBP8 NOC3L BBC3 SPAG6 CFAP206 RMDN2 CENPW MMACHC HSDL1 VPS18 GARIN6 UBR2 PPFIA1 NDFIP2 ZNF3 LRATD2 FGF12 MITD1 ATG5 NOL4 RORA DHODH GLO1 PKIA FUT9 RCN2 HOMER1 LRIG1 AHR DYNC1LI2 SRPRB ANXA7 ATP7B PKP4 SLC30A4 ZSCAN26 SESTD1 RYBP TEAD2 TFG LY6H TXNDC9 HEMK2 CCDC66 PPARA SEMA3E WNT7A AGTR1 HMGB4 CSMD3 SLC16A10 ASB13 VPS50 SLC29A2 AK9 KCTD1 OSBPL3 RAET1G MED21 DUSP11 MBIP VASH2 FOXD1 RAB3IP HES7 BLMH SPICE1 MINDY3 MID1 ABHD4 DDX52 RNF150 IQGAP3 FASTKD4 GALNT11 FOXN3 PRKAG2 CAMK2N2 KYAT3 KCNK2 PFKM DNAJC10 EVX1 ZNF692 TPD52L2 KDM5B ISOC2 PSMD8 GPR171 NMNAT2 CPAP HPF1 C1orf53 TTC14 SEC62 PLAC8 NETO1 H2AB3 TMEM126A PTHLH EPHB6 NAP1L3 TRIM45 CAST RIMS4 BAHD1 DAGLA BRD1 GREM2 RECK C9orf72 BEND6 KICS2 SMARCA2 DYNLRB2 STRBP CHMP1B PPM1G NMRK1 MRFAP1L1 SYNJ2 CD47 EPB41L4A ZCCHC2 LEPR TUT7 DOK2 FTSJ1 ATP1B1 RHOC M1AP TBX5 UST TMED3 TRAF6 CFL2 LYSMD2 COG2 CFAP57 TESK2 CPNE4 TLR3 ZDHHC23 RGPD5 LEMD3 EAF2 ARL15 TASP1 ROBO3 GIPR MED23 APEX2 CELF2 PTF1A CPEB3 ASRGL1 CTTNBP2 NCOA6 ELK4 PPP1R13L ADGRL1 BCL10 ZNF180 ARG1 FIGNL1 LURAP1L ZNF223 AKAP9 FBXO43 SORL1 DDX60 TMED4 STAMBPL1 CCDC148 UTP20 SC5D SMARCAL1 FGF14 TLX2 TTK TMEM33 MPPED2 TMEM184C WDR54 CNIH1 CNTNAP2 PCDH1 CHMP2B MAPKAPK3 CNTD1 HRK HHEX PKIB ADAM23 ERCC6 CDH7 OSTF1 H2AC25 ESD CARNMT1 MFAP3L KIRREL1 KMO CHD1L TMEM38B TSPAN6 SGPP1 PRIM2 MTMR10 ATG4C GOLGA5 RSU1 CSMD2 SREK1 KCTD16 TBCEL CNN1 PGPEP1 SRFBP1 CLK3 MPZL3 MAP2K6 IQCH DMXL2 GRB2 ATG14 METTL22 NDUFS4 SMARCA5 ALMS1 IGSF22 KIRREL3 THRB PLA2G12A BUB3 SEC61G HLA-B COTL1 ZDHHC7 HLA-C SLC43A1 KCNH8 IGFL2 TMEM266 ZNF800 PROS1 PDCD5 TPST1 LHX1 ZNF121 CEP152 DHDDS DNAJC13 PCTP FBXO48 CXCR6 NBEA CENPV MAST4 ANKRD46 ZSCAN21 KRAS YIPF5 KIAA0319 CXXC1 CH25H DYNLT1 MAGED1 SPAG8 MAP3K13 RLIG1 ZC4H2 SEC23B COA3 CCDC171 CBLB RAB21 ACTA2 CDHR4 RWDD2B VPS13C ADA RPE ANKS1B RNF7 CIAO2B DYRK3 FYCO1 DNAJC11 F8 CYP2J2 CHMP7 TSPAN33 IGF2R NPC2 DCTN3 UMPS B3GNT2 OVOL1 NUP35 USP31 PYY DTNBP1 FMR1 RECQL YKT6 CHD6 SPTBN4 SLC40A1 BLOC1S4 HSP90AA1 MEX3B RADX TMCC2 LRCH2 KBTBD8 CNRIP1 RND3 SPSB4 TRAPPC8 XPO7 KCNA3 SCN4B PHF3 KIF23 HTATSF1 CELF4 TTF1 FIG4 FGF10 CLN3 TSEN2 ZNF502 GSTM3 EIF3E GATB GNL2 SEC24D CSMD1 HOXA7 RBMS1 SPPL2A CD164 SLC18B1 CLDN11 COMMD3 TTC1 PEX11A SDHAF3 RFC3 BLCAP SPTLC1 GET1 UBE2E2 ASXL2 CEP128 GCAT JPH1 GTF3A KCNC3 GPR176 TRADD SETD7 TRIM36 PABPC1 ZBED4 PRDX1 SLC38A5 KCNMB2 NEDD1 WDR93 ZNF396 HOXA13 MICU2 EXD1 PMP22 ZNF18 RNF185 ODF2L SPATA6L CPE MOCS2 TSPAN12 BCAS2 DNAL4 RPS6KA5 TAF1C CISH MGST3 ANTXR1 NDUFB6 KDM5C RNF122 RTBDN CCDC93 EBNA1BP2 MTIF3 TMEM106C AARS2 ZNF267 PARD3 PIGA ENTPD7 MAP3K8 LGTN C8orf33 SLC46A3 DNASE2 FOSL2 RDH10 CADM3 SCYL3 ARL14EP TERF1 C1QL2 SKIC8 ZNF641 CCDC7 SCAMP2 CCDC14 IFT52 TNFAIP8 HECW2 RNF19B PARP8 RDM1 RAP1B APPL2 MEOX2 NRCAM ERAP1 TTC8 C2orf15 SUCO GRK3 TMEM217 DRC9 MED31 NNAT STX7 ASTN1 PCDH18 ZNF672 FAM229B PCDHB1 FYRD1 DCUN1D5 PPIC TRMT10C HOXA1 DCC HNRNPUL1 XYLT2 ELMOD1 BNC1 CADM2 CSTF2T SLC25A46 CSNK2A1 MAX ZFHX4 BHLHE23 RALB FOSB SNRPF IFTAP ACTN3 RNF111 SH3GLB1 EIF3H ADHFE1 DPYD LARGE1 IFNAR2 FOXP1 ZNF133 BCORL1 ATP5MC2 RPS6KA2 SPATA4 VAPA GAS2L3 RBM19 RRS1 GCLC HOXB8 LGMN EEF2KMT STAT1 MECR CCDC184 ARHGEF10 FN1 HSF4 NRG1 ANGPTL1 ATP8B2 SLC8A1 DUSP3 SNX2 EEF1E1 POLR1F PIP5K1B TEX2 C1orf94 RASSF3 ROBO2 HCFC2 GJA1 DCDC1 PTPRU GABARAPL2 TMEM106B RPS19 RTN2 SENP7 FPGT PPP4R4 CYB5A SLC17A7 RAI14 TNFRSF21 CYP27B1 RTKN2 C2CD4A KANSL1L ANAPC15 SYTL4 HMGA2 GPATCH2L CDO1 ANKRD44 GUK1 PDK4 NRP1 SS18 GRIK1 FAM24B MED30 SHF TMEM41A CEP170B GATAD1 CEP83 PPT1 RALBP1 RPS12 TCAIM C1orf74 CPNE8 DLL1 ZNF280C APBB1 PPIL1 PHGDH MYO5A NDUFA5 IGFL3 FKBP1A PINX1 PRKCZ DBT MTFR1 ARB2A USP2 CXXC4 ROR2 CDK8 RNF128 CLTA PRKCG MAPRE3 BNIP3L INSIG2 ELOVL5 RICTOR TLE1 STK33 FHOD1 ZDHHC9 NFKBID CACUL1 POLR1G NFIL3 UGGT2 RAB28 PLXNA4 HELB UCHL1 LYPD1 GAS6 STX3 FAM81A GEMIN6 NAPB COA1 NAGK NARS2 CUEDC2 NLE1 SGO2 PRPF18 BIN1 AATF SEL1L DNAJC19 EZH1 GPR158 NPR1 FASTKD2 RAB18 HLA-F PITRM1 TCEAL8 DYNC2H1 GRIA4 RS1 KCND2 NRP2 SYT14 SHQ1 MAML3 H1-0 TMED9 LARS2 ARMC8 EEF2 ABCC5 FBXO21 KCTD18 CEP162 ATG9B PGRMC2 ASNSD1 GALR2 ABT1 ARHGEF1 LRP12 CEMIP2 EFCAB14 TIGD2 ITGA9 MRPL30 GCNT1 NUCKS1 DGUOK UBE2D1 ZSCAN9 GFRA1 BET1 RTN1 CUL3 CES2 DAD1 CCDC110 PHIP CDC73 QDPR INO80C DGKG ZW10 RALGPS2 RXYLT1 COX7C EXO1 NEUROD4 PREP MED27 RBMS3 DUSP19 DNAJC6 LRIG3 SPDL1 ALDH9A1 ACO1 NDUFV2 TMOD2 COIL IFT57 EHD4 PTPN21 FITM2 CBLL1 VPS41 NDUFAF4 COL27A1 PRKAA2 CD274 TMEM185A KANSL3 TRA2B PCGF1 RNF146 PGBD3 FAS MRPS33 ERICH1 DGKI DBX2 ZC2HC1A ZACN CRY2 HACL2 ZNF543 RWDD3 FBL MYB C2orf81 CYCS RALGAPB COL8A1 FNTB MPP1 INTU BCKDHB R3HDM4 WDR35 ELP3 SPG11 COBLL1 FANK1 GNAO1 CYP26B1 CGRRF1 ZBTB33 FAM234B ISCA2 EPHA10 CDKL5 RASA1 WHRN SAMD12 ABR BRAF GBX2 NCAM2 ZKSCAN1 PPID SAP18 CD83 PDE4D CRYM LYG2 COPS4 CYP39A1 SFR1 PIK3R4 TRMO HCST LGI3 INSM2 FRMPD1 TMEM109 PLAG1 MTMR6 ABCF1 STXBP1 SRP68 ANK2 HSD17B10 CAPZA2 PRPF19 TMEM108 TEAD4 IMPACT SERPINI1 SLX9 RSPH4A SGPL1 DLG2 IRAK1BP1 DUSP22 PYROXD1 CRBN ACVR1 FAM91A1 CCDC181 C1orf159 LSG1 APLF CHST2 LBH NMRK2 POU4F1 OTOS DLG5 NKRF ARK2C AFTPH S1PR1 F8A3 MYO1E WDR20 ADGRL2 NRGN MICU3 ASIC3 CNTN1 VAMP7 CSNK2A2 PPP5C CYP2U1 ECT2 IGSF21 PRDM4 NUB1 TRRAP PLD1 LRRC4 CLDND1 GCKR TIMELESS PDK2 HYLS1 PDE1C PEG3 SUPT20H RAMAC ZKSCAN7 NECTIN3 NOXA1 CLK4 TTLL12 GDAP1 LDLRAD4 POU3F4 TAX1BP1 RPS4Y1 NKD1 BHLHE41 PSD PDE4A EPHA7 ARL4A KLHL32 MRPS22 TBC1D32 RAD21 SUSD4 MRPL33 TMEM45A METTL17 RAB29 PCDH10 LRP2 ZNF185 STK17B CCDC38 CNNM2 KIF3B NME9 PCDHAC1 KCNK6 GPR137 MAGED2 PDK3 CNEP1R1 HMGN5 FHIP2A KCNN2 CHURC1 OLFML2B DNAH7 AUTS2 GINM1 PGS1 ZC3H11D C1QTNF2 BMAL2 BARHL1 C16orf89 CCNG1 MYO10 THAP2 MMS19 MSL3 MED7 MB21D2 CENPE FOXA3 RALYL MTAP ISOC1 PDZD8 SYMPK ALG1 EXOC7 BMP1 NSFL1C CNGA4 ARGLU1 GPR87 BLVRB TMEM98 ZDHHC2 SLC9A9 GPX8 ZFP37 DYNC1I2 ADAMTS1 SVIL CUX1 SSTR2 PDE4DIP NCEH1 C1orf198 POGZ BRPF3 NECTIN1 COL19A1 ZNF281 VPS37C MITF SERINC3 ABCB8 HEPACAM2 ELAVL2 RND1 PORCN TDRD1 CRADD NPC1 KMT5C PTGES2 RGS20 PLCXD2 OTP ZNF518A GRIK2 DESI2 DYNLL2 RP9 SYT3 GINS3 UBE2E3 RPF1 STT3B MAPKAPK2 HIGD1A AMIGO2 FAM117A CBLN1 TXN SNAP25 ZBTB24 ASPHD2 ZNF624 PHF20L1 CHN2 ZFP3 TSPAN7 TMTC2 LDHB FBXO33 WDR48 RPL3 PFKFB1 SERGEF MYOF WASHC3 ZNF804A HOXA2 ZDHHC24 ZNF521 KIF5A SCN8A CHRNA5 CMTR2 VPS26A ERCC1 BCL11A ING3 DEPDC1B PLS3 PGRMC1 IKZF2 AGAP2 GLIPR1L1 GRIN2B DPM3 IFT38 PSMD11 ITPR1 TCAP UTP3 UFM1 NIPSNAP3A P2RY14 ZMYM1 TIMM21 PITPNM1 PELO LEPROT ARHGAP20 TTC39B SESN2 LRGUK DUSP10 USP16 HINT2 PGCKA1 DNAJC24 MKS1 LRRN1 ALCAM BATF3 NAXD TBPL1 PES1 TMA16 ABHD16B FDXR EGLN1 PDLIM5 SCAND3 MKRN3 SF3B5 NUBPL F8A1 CDK2AP2 COG6 ERI1 MAF NFATC1 FBXO25 H2AB1 YIF1B ANKH SGIP1 PDE10A IQUB TSLIG3B DHX36 TYW2 LMAN1 LIPT1 ZHX2 NFKB2 SDHC CA10 PCSK5 KCNB1 IL1RAPL1 LCORL UTP25 IQCB1 FAM133A ERCC4 LST1 SCN2A NOS1AP ZIM2 CA8 LHFPL4 SLC35B4 UNC45B EMC2 ESS2 NUCB1 DDX25 SCPEP1 IMPDH1 ELMOD2 PPP1R12C FBXL17 DNAAF1 SMAD2 ZNF222 CLCN3 BCL2L11 IFT54 ALG14 NOP10 HOXA3 REST FBXW8 SPHKAP SLC33A1 SATB1 BAD
Column: 12864_2014_6396_MOESM39_ESM.xls-promoters_and_genes-symbol
Caption: a single promoter. Detailed lists are presented in Additional files 35, 36, 37, 38, **39**  Additional file 39: List of bivalent promoters and associated genes (H3K4me3+/H3K27me3+) in B48 cells. (XLS 168 KB)

Genes (371): PDGFD SLC7A10 SIX1 PEDS1-UBE2V1 DLX4 HSF4 MTNR1B TBR1 HOXD4 ANKS1A TAF11 PTPN1 SIM1 MATK PBX4 ATOH7 CREB3L2 ZNF503 USP54 CDC73 TMEM168 DLX6 DAZAP1 NHLRC1 HOXD13 ST13 TSN CMTM8 GPR75 THAP6 BARHL2 FMC1 GJC3 ST8SIA3 ISL1 HOXA10 LHB GPRIN3 CRH CREB3L3 LRBA RYR3 PGBD3 SEMA3G SCAND3 BANF1 PIGC SPDYC MEST CLINT1 EN1 CHD2 HTR2C PAQR9 GAR1 SPAG6 C14orf39 AKNAD1 TPI1 MROH8 NKX2-1 CHCHD6 FOXC1 POU4F2 TWIST1 KIF16B ZNF790 DGCR6 RPN2 RASL11B VGLL2 CDH2 HOOK3 GFOD1 CCK FEZF1 TPST2 IRX3 APH1A MKX MAP3K10 CHD3 HOXB4 MACROH2A1 RAB40AL OLIG3 HOXD3 TGFBRAP1 TCF21 SOX17 PLEKHA7 TBX4 SULF1 TTL MRPL54 NRIP3 WNT11 ATP5F1B NR2F2 ESR1 SERF1A WDR3 OTP ZNF484 GHSR COL5A3 TTC27 HOXA13 LRRC7 FOXD1 KCNS1 GSC PRPSAP2 ZNF71 AXDND1 PDE1C MYLK MT1H CPEB4 PRDM14 THBS4 CD63 DCBLD2 DNAJB7 ZNF606 PRRG4 SNRPD2 HOXD8 TAL1 CTDSPL SLC35F2 HOXC6 SLC27A6 IZUMO4 PTGER4 KCNC2 U2AF1 POU4F3 PURA GGPS1 KCNA1 SPIN2A ZNF671 HOXA9 DDI1 HOXA7 HOXD12 ERCC6 RFTN1 HOXC12 HOXA5 PMAIP1 PYDC1 CDYL SACK1B ZNF146 SUPT5H FOXA2 STX10 ZNF565 CNIH3 PAX5 KHSRP RNF112 TSC22D3 ING1 ZDHHC13 ATOX1 COMMD10 TPRG1 FBXO38 CAMK2A RASA2 EPHB4 RAVER2 HOXA11 BTN3A2 NCOA6 GJB3 RNF180 SLC46A3 KIAA0232 NKX3-2 MEIS2 ISL2 KCNH5 RAPGEF3 ARID4B NOL4L DGCR6L TBX3 LRRC75B CWC25 HOXB8 PKLR RBMY1E NDRG1 RASD2 SH2D6 RPL31 LYNX1 HOXC10 ALDH16A1 NPY5R DAXX RBMY1B GATA3 ZPBP FBXO42 CPD TTC7A ZSCAN18 MSI2 SLC12A8 FABP6 HILPDA CCDC142 DIDO1 RBMY1J NFE2L1 HS3ST3B1 ENTPD8 XXYLT1 PDX1 NEDD4L POU4F1 SERF1B ADCY7 ABCA3 OTOR MDFI EREG GABARAP CARS2 TMEM41A XPNPEP3 GCLC RFLNB BCAS3 OTX2 GLO1 KANSL3 HOXC13 SLC5A5 TCEA2 CRMP1 CENPM RBMY1F UBE2G2 PCDHA2 ACTG2 PRDM13 EVX1 BTN3A3 MSRB3 ETS1 ZNF529 IGFBP1 PAX3 RSRC1 ESRP1 HCN3 HDAC11 SDAD1 SLC6A4 ZFP82 HHATL USP42 RBM6 HAND2 HOXD10 HSPA6 HCK HOXA6 GABBR1 WNT5A RAB40A PCDHB10 PITX1 TRADD SLC35A3 PCDHB8 SNRPG RNF170 CNKSR3 SST ASMTL STING1 SOX7 FERD3L COL14A1 DCP1B SLFN13 WNT10B CDH22 COL27A1 RCHY1 C1orf54 IER2 H4C6 RYR2 NME6 KCNIP2 HEATR9 HOXB2 PIH1D1 CHST10 ZBTB2 LRRC71 SLC35G1 PHOX2B LGALSL SPRY4 PODXL2 LRRC4 OTX1 P4HB HPS3 RDH8 ITGA10 BLVRA DYNLT5 PTHLH BLTP3A RBMY1D HOXB6 L3MBTL1 ERMP1 ADD2 HOXA1 SCML4 NRM SRC NPHS2 PCDHB16 DLEC1 BARX2 SLC25A25 QPCTL HOXD9 VSX1 EN2 ERG OCEL1 PTGIS CNTN4 CANT1 ZNF133 EPHA6 TULP3 KLF4 NKX2-5 MAPK7 CCDC50 HOXA3 SLC2A2 FNDC9 RAP1GAP SHOX2 NELFCD RBMY1A1 SMURF1 UBE2V1 TGFA HOXB3 SPAG17 ICAM3 TBX20 TTYH1 NPHP3 SPEF1
Column: 12864_2014_6396_MOESM17_ESM.xls-promoters_and_genes-symbol
Caption: every BTSC vs fNSCs. Full datasets are present in Additional files 14, 15, 16, **17**  Additional file 17: List of promoters and associated genes that have DNA methylation in all BTSCs but not in fNSCs. (XLS 62 KB)

Paper: PMC4155105 (part 1 of 8)
